Paper: PMC4820929
Gene lists read by software from the paper's tables and supplementary files (Rummagene). Names were converted to human gene symbols, whatever the organism studied; row order is not kept.

Column: 12944_2016_Article_241.nxml--Unnamed_0
Genes (9): AKT1, ALOX5, CCL2, HMOX1, MGST1, NOS2, PTGS2, RPL37A, TNF
